Source: Rummagene, which extracts columns of genes from supplementary tables. Genes are given as human symbols even where the study used another organism, and not in the table's order.

Genes (70): CD5L IGFBP6 PRDX5 GPX3 F10 LBP PLEK PRSS3 PGK1 PSMA5 DHX9 CPB2 ATP5F1B TUBA4A PLTP DMBT1 RPL18A VCL ANG C4BPA C1S C4BPB CCT2 IGFBP4 RACK1 ITGB1 YWHAZ TUBB1 KRT86 GM2A CAVIN2 A1BG CSRP1 FYB1 RPSA TF TSKU EIF4A1 RPL15 FLNA HSPA5 NME2 ITIH4 H2AC6 TUBB SERPINA6 TFE3 PON1 CAP1 ACTA1 CFL1 SERPIND1 ACTB XRCC6 PHB1 CNN2 SERPINA10 PFN1 C8B CPN2 RAP1B TAGLN2 PSMB1 TXN MAN1A1 SPP1 CP TARS1 CYCS H2AZ2
Column: 12906_2022_Article_3736.nxml--Unnamed_2
Caption: (DEPs) with criteria under a level of p < 0.05 (T-test) were selected (Table **2**)  Differentially expressed up or downregulated proteins from male (a) and female (b) rat seraGeneH2AC6SPP1TSKULOC690813LOC100360095 (includes others)H1f2CochTFE3IGFBP6ANGGM2ACD5LMAN1A1FLNANME2PON1SERPIND11300017J02RikCYCSYWHAZTpm3HrgSERPINA6PFN1ITGB1PRSS3CAVIN2CFL1Ces1cC4BPAPGK1FYB1TUBBTMSB10/TMSB4XC1SA1BGITIH4SrgnCSRP1LOC103694855GPX3TXNPLEKCAP1PLTPCPTpm4SERPINA10ACTBTUBB1TAGLN2CPN2C4BPBCNN2DMBT1Ldha/RGD1562690TUBA4ARAP1BC8BACTA1H2AZ2IgkcKRT86Krt87LBPIGFBP4NEWGENE_2724TFCPB2VCLPSMA5HSPA5PSMB1F10PRDX5DHX9ATP5F1BRPL15PHBRPSARPL18AXRCC6EIF4A1CCT2Uba52H3-3A/H3-3BRACK1TARS1

Paper: PMC9635099
